Paper: PMC8704101
Gene lists read by software from the paper's tables and supplementary files (Rummagene). Names were converted to human gene symbols, whatever the organism studied; row order is not kept.

Column: ijms-22-13421.nxml--Protein
Caption: not treated with antifibrotics (n = 11), only TRAIL was changed during the period (**Table 7**)  Impact of treatment with antifibrotics on protein concentrations in serum from IPF patients. Patients were divided in three groups according to their treatment status at baseline and at follow-up. p-values calculated using Wilcoxon signed-rank testUntreated baseline and untreated follow-upTRAILUntreated baseline and treated follow-upEGFTNFSF14CD40-LCASP-8FGF2CCL3IL6MUC−16CD244GZMACD40LAMP3MCP-2KLRD1VEGFR-2IL18CCL4ADATWEAKCD28MIC-A/BCCL23TIE2FASLGKIR3DL1ICOSLGPD-L2TNFRSF21IL10Treated baseline and treated follow-upCD8AMMP12GZMBPTN
Genes (30): IL18, FGF2, TNFSF12, CD28, GZMA, CCL4, EGF, KLRD1, CD8A, ADA, ICOSLG, PDCD1LG2, CD40, LAMP3, KIR3DL1, MMP12, CCL23, PTN, CCL3, GZMB, TNFSF10, TNFRSF21, TNFSF14, IL10, CD244, FASLG, CCL8, IL6, CD40LG, TEK

Column: ijms-22-13421.nxml--FVC
Genes (16): ANGPT1, CXCL5, LAMP3, CCL7, CCL4, PTN, CCL2, MMP7, CCL13, DCN, HGF, EGF, TNFSF14, CXCL1, CD40LG, TNFSF12
